Paper: PMC8027303
Source: Rummagene, which extracts columns of genes from supplementary tables. Genes are given as human symbols even where the study used another organism, and not in the table's order.

Column: fgene-12-636542.nxml--Gene
Caption: measurement (MFHAS1, ERI1, TNKS, PRSS55, RP1L1, PINX1, XKR6, FAM167A, BLK, GATA4, and CTSB genes), **Table 2**  Genes associated with obesity-related traits that localize to the candidate region on ch 8p23.1 and are found to contain genetic variants in the Brazilian datasets analyzed in the present workCLDN23MFHAS1ERI1TNKSPRSS55RP1L1C8orf74SOX7PINX1XKR6SLC35G5FAM167ABLKGATA4NEIL2CTSBDEFB136
Genes (17): TNKS, MFHAS1, CTSB, PRSS55, XKR6, C8orf74, NEIL2, PINX1, FAM167A, BLK, GATA4, RP1L1, CLDN23, SOX7, DEFB136, SLC35G5, ERI1

Column: Data_Sheet_2.xlsx-Supplementary_Data_2-Supplementary_Data_2_List_of_nonsynonymous_variants_located_in_candidate_genes_on_ch_8p23_1
Caption: 8p23.1, were classified as deleterious via in silico prediction of at least one algorithm (**Supplementary Data Sheet 2**)  Click here for additional data file
Genes (23): C8orf74, ERI1, PRSS55, PINX1, XKR6, MFHAS1, FAM167A, DEFB136, PPP1R3B, CTSB, TNKS, DEFB135, PRAG1, CLDN23, SOX7, MSRA, RP1L1, NEIL2, SLC35G5, FDFT1, MTMR9, GATA4, BLK
